Paper: PMC12472466
Source: Rummagene, which extracts columns of genes from supplementary tables. Genes are given as human symbols even where the study used another organism, and not in the table's order.

Column: pharmaceuticals-18-01266.nxml-Table_1-Gene
Genes (6): STAT3, GAPDH, JAK1, IFNGR1, ACOX1, IFNG

Column: pharmaceuticals-18-01266.nxml-Table_3-Gene
Genes (5): STAT3, ACOX1, IFNGR1, JAK1, IFNG
